Paper: PMC9259796
Gene lists read by software from the paper's tables and supplementary files (Rummagene). Names were converted to human gene symbols, whatever the organism studied; row order is not kept.

Column: DataSheet_1.docx-0-mRNA_N_43
Caption: a time to relapse ~3.5 years for half of patients ( Figure 2A , **Supplementary Figure 1**)  Click here for additional data file
Genes (17): MAD2L2 CEP164 PBK TSSK3 ATP12A PAQR6 CHD7 RNF122 HERPUD1 DOK3 ABCC5 HOXA9 SPATS1 AMY2B TCP1 GPX3 LITAF

Column: DataSheet_1.docx-0-mRNA_N_43_1
Caption: a time to relapse ~3.5 years for half of patients ( Figure 2A , **Supplementary Figure 1**)  Click here for additional data file
Genes (17): ARMCX2 H2BC17 ACAT2 MGRN1 RGS18 PRCC NTF3 TG RPH3AL PPME1 STAT6 IL13RA2 PNLDC1 AURKB CILP RNF17 SLC35A3

Column: DataSheet_1.docx-0-mRNA_N_43_2
Caption: a time to relapse ~3.5 years for half of patients ( Figure 2A , **Supplementary Figure 1**)  Click here for additional data file
Genes (16): TMED2 SHBG ABTB3 CLK2 SMG5 FMOD IMP4 SSTR5 MINPP1 BCL9L PPFIBP1 ADAM28 ZMYND10 WTAP S100A13 THBS3

Column: DataSheet_1.docx-0-mRNA_N_43_3
Caption: a time to relapse ~3.5 years for half of patients ( Figure 2A , **Supplementary Figure 1**)  Click here for additional data file
Genes (14): EFNA5 S100A14 UBE2V1 ADAM7 TMPRSS11B PRPF40B MRPL18 ZNG1A TLX1 PEX10 ZNF783 TCF3 ANKRD13B ITGB1BP1

Column: DataSheet_1.docx-0-mRNA_N_43_4
Caption: a time to relapse ~3.5 years for half of patients ( Figure 2A , **Supplementary Figure 1**)  Click here for additional data file
Genes (16): EIF5B RHBDD3 EWSR1 PTPN12 S100A16 MMP28 WTAP TOMM20 KCNK6 CAB39L PGAM5 MRPS14 ADAMDEC1 ARMCX1 CCL19 PI15

Column: DataSheet_1.docx-0-mRNA_N_43_5
Caption: a time to relapse ~3.5 years for half of patients ( Figure 2A , **Supplementary Figure 1**)  Click here for additional data file
Genes (16): CCDC82 ADRA1A RINL FSTL1 MTMR6 FMO3 DLX1 PARP16 PYHIN1 ZBTB20 SLC26A9 TSPYL2 KRT14 RABL3 MAGEA8 ZNF605

Column: DataSheet_1.docx-0-mRNA_N_43_6
Caption: a time to relapse ~3.5 years for half of patients ( Figure 2A , **Supplementary Figure 1**)  Click here for additional data file
Genes (15): ADRA2C SRRM5 ANKRD11 FXR2 XYLB RAD51AP1 POLG2 CCDC87 FOXP2 SLC35D2 PCCA ATP6V0D2 RECQL4 ILF2 USH2A

Column: DataSheet_1.docx-0-mRNA_N_43_7
Caption: a time to relapse ~3.5 years for half of patients ( Figure 2A , **Supplementary Figure 1**)  Click here for additional data file
Genes (15): CCS CD200R1 PHYHD1 ADPRH RHOBTB3 CPAP GCOM1 CIDEB NPR1 FUBP1 ZBTB7B SLC41A3 PGS1 RBM14 AGTRAP

Column: DataSheet_1.docx-0-mRNA_N_43_8
Caption: a time to relapse ~3.5 years for half of patients ( Figure 2A , **Supplementary Figure 1**)  Click here for additional data file
Genes (15): RIN1 ANKMY1 ZMYM5 RGR SOX12 HABP4 CCT3 OR8S1 MCCC2 GTF2E1 SLCO6A1 GDAP1L1 CGRRF1 BBS1 AP2M1
